Paper: PMC11343962
Gene lists read by software from the paper's tables and supplementary files (Rummagene). Names were converted to human gene symbols, whatever the organism studied; row order is not kept.

Column: 18_2024_5406_MOESM1_ESM.docx-1-ß-actin
Genes (6): FABP7, CSPG4, SLC12A2, SLC12A5, CNP, MBP
